Paper: PMC13299592 (part 2 of 4)
Gene lists read by software from the paper's tables and supplementary files (Rummagene). Names were converted to human gene symbols, whatever the organism studied; row order is not kept.

Column: elife-108128-supp2.xlsx-HEK293-Gene_names; elife-108128-supp2.xlsx-HEK293-Gene_names
Genes (2286): AAR2 AARS1 AASS ABCB1 ABCB7 ABCD3 ABCD4 ABCE1 ABCF1 ABCF2 ABCF3 ABHD10 ABHD14B ABHD17B ABLIM1 ABT1 ACAA1 ACAA2 ACACA ACAD10 ACADS ACAT1 ACAT2 ACBD3 ACBD5 ACIN1 ACLY ACO1 ACO2 ACOT9 ACP1 ACP2 ACP6 ACSF3 ACSL3 ACSL4 ACTBL2 ACTC1 ACTL6A ACTN1 ACTN4 ACTR10 ACTR2 ACTR3 ACTR8 ADAR ADD1 ADD3 ADH5 ADI1 ADISSP ADK ADNP ADSL ADSS2 AFDN AFG2A AFG2B AFG3L2 AFTPH AGK AGL AGPAT5 AGPS AHCY AHCYL1 AHCYL2 AHNAK AHNAK2 AHSA1 AIFM1 AIG1 AIMP1 AIMP2 AK1 AK2 AK4 AKAP1 AKAP12 AKAP13 AKAP17A AKAP8 AKAP8L AKR1A1 AKR1B1 AKT2 ALDH18A1 ALDH1A2 ALDH1B1 ALDH5A1 ALDH6A1 ALDH7A1 ALDOA ALG10 ALG11 ALG5 ALG9 ALKBH4 ALYREF ANAPC5 ANAPC7 ANK2 ANK3 ANKFY1 ANKHD1 ANKLE2 ANKMY2 ANKRD40 ANKRD52 ANKS1A ANXA1 AP1B1 AP1G1 AP1M1 AP1S1 AP2A1 AP2A2 AP2B1 AP2M1 AP3B1 AP3D1 AP3M1 APBB1 APIP APLP2 APOBEC3C APOO APPL1 APRT AQR ARAF ARAP1 ARCN1 ARF5 ARFGEF3 ARFIP1 ARHGAP12 ARHGAP17 ARHGAP5 ARHGDIA ARHGEF10 ARHGEF12 ARHGEF2 ARID1A ARID1B ARID2 ARID5B ARL6IP5 ARMC6 ARMCX3 ARNT ARPC1B ARPC2 ARPC5 ARPIN ASAP1 ASCC2 ASH1L ASNS ASPH ASXL1 ATAD2 ATAD2B ATE1 ATF2 ATG101 ATG13 ATG3 ATG4B ATG7 ATG9A ATIC ATL3 ATP13A1 ATP1A1 ATP1B3 ATP2A2 ATP2B1 ATP2B4 ATP5F1A ATP5F1B ATP5MF ATP5PD ATP6V0C ATP6V1A ATP6V1B2 ATPAF1 ATRX ATXN2 ATXN2L BABAM1 BACC1 BAG3 BAG6 BAHD1 BAIAP2 BAIAP2L1 BAK1 BANF1 BAP1 BAZ1A BAZ1B BAZ2A BCAP31 BCAS2 BCAS3 BCAT1 BCAT2 BCCIP BCKDHA BCKDK BCL7C BCL9L BCLAF1 BCOR BCR BEX3 BICRA BIRC6 BKGD BLMH BLOC1S5 BLVRA BLVRB BMS1 BOD1L1 BOP1 BORCS6 BORCS8 BPTF BRAT1 BRD2 BRD3 BRD4 BRIX1 BRWD3 BTAF1 BTF3 BTF3L4 BTN2A1 BUB1 BYSL C12orf43 C17orf75 C1GALT1C1 C1QBP C2CD2 C5orf22 C5orf24 C8orf33 CA2 CAAP1 CABIN1 CAD CADM1 CALR CAMK1 CAMK2G CAMLG CAMSAP3 CAND1 CAND2 CANX CAP1 CAPN2 CAPRIN1 CAPZA1 CAPZB CARM1 CARMIL1 CAST CAT CBL CBLL1 CBS CBX3 CC2D1A CCAR1 CCAR2 CCDC22 CCDC47 CCDC50 CCDC6 CCDC97 CCNB1 CCNH CCNT1 CCSER2 CCT2 CCT3 CCT4 CCT5 CCT6A CCT7 CCT8 CDC16 CDC20 CDC37 CDC40 CDC42BPB CDC73 CDCA2 CDCA7 CDCA8 CDH2 CDK1 CDK2 CDK2AP1 CDK4 CDK5 CDK5RAP1 CDK5RAP3 CDK6 CDKN2A CDT1 CDV3 CEBPZ CELF1 CELF2 CENPF CENPV CEP152 CEPT1 CERT1 CFAP43 CGN CHAF1A CHD3 CHD4 CHD7 CHERP CHLSN CHMP3 CHN1 CHORDC1 CHPF2 CHTF18 CHUK CKAP5 CKB CKMT1A CKS1B CKS2 CLASP1 CLASP2 CLCC1 CLCN2 CLCN3 CLIC1 CLIC4 CLK3 CLPTM1 CLPX CLTC CLUH CMC2 CMTR1 CNDP2 CNIH4 CNN3 CNNM2 CNOT1 CNOT10 CNOT3 CNP CNPY3 CNTN1 COASY COBLL1 COG2 COG3 COG7 COG8 COL2A1 COL4A1 COL4A2 COLEC12 COLGALT1 COMMD2 COMMD4 COMT COMTD1 COPA COPB1 COPB2 COPG1 COPG2 COPS2 COPS3 COPS8 COPS9 CORO1B CORO1C COX4I1 COX5B COX6A1 COX6B1 CPD CPE CPNE1 CPOX CPSF1 CPSF2 CPSF3 CPSF4 CPVL CRADD CRBN CREB1 CREBBP CRKL CRTAP CRTC1 CRYBG3 CRYZ CS CSDE1 CSE1L CSK CSNK1D CSNK2A2 CSNK2B CST3 CSTB CSTF2 CSTF2T CSTF3 CTBP2 CTCF CTDP1 CTNNA1 CTNNB1 CTNND1 CTPS1 CTPS2 CTR9 CTSA CTSC CTSD CTTN CUEDC2 CUL1 CUL2 CUL3 CUL5 CUTA CUTC CUX1 CXADR CYB5R1 CYB5R3 CYB5R4 CYC1 CYCS DAAM1 DACH1 DARS1 DAXX DBI DBR1 DCAF13 DCP1A DCTD DCTN1 DCTPP1 DCUN1D5 DDAH1 DDB1 DDX1 DDX17 DDX18 DDX21 DDX23 DDX27 DDX39A DDX39B DDX3X DDX41 DDX42 DDX46 DDX5 DDX52 DDX55 DDX56 DDX59 DDX6 DEK DERL1 DESI1 DHCR24 DHFR DHRS3 DHTKD1 DHX15 DHX16 DHX29 DHX30 DHX35 DHX36 DHX38 DHX8 DHX9 DIDO1 DIMT1 DIS3 DKC1 DLAT DLD DLG1 DNAAF10 DNAAF5 DNAJA1 DNAJB11 DNAJC1 DNAJC10 DNAJC12 DNAJC7 DNLZ DNM1 DNM1L DNM2 DNMT1 DNPEP DOCK1 DOCK11 DOCK7 DPH7 DPM1 DPY19L1 DPY19L4 DPY30 DPYSL2 DPYSL3 DPYSL5 DRG1 DROSHA DSG2 DSP DST DSTN DTNA DUSP14 DUT DVL2 DYNC1H1 DYNC1I2 DYNC1LI2 DZIP3 EARS2 EBP ECE1 ECH1 ECI1 ECPAS ECSIT EDC4 EDRF1 EEF1A1 EEF1A2 EEF1B2 EEF1D EEF1G EEF2 EFTUD2 EHBP1 EHD1 EHMT2 EID1 EIF2A EIF2AK2 EIF2B1 EIF2B3 EIF2B4 EIF2S2 EIF3A EIF3B EIF3D EIF3E EIF3G EIF3J EIF3M EIF4A1 EIF4A2 EIF4A3 EIF4E2 EIF4EBP1 EIF4G1 EIF4G2 EIF4H EIF5B ELAC2 ELAVL1 ELF1 ELMO1 ELOA ELOC ELP1 ELP3 EMD EMG1 EML3 EML4 ENAH ENO1 ENO2 ENOSF1 ENPEP ENPP4 ENSA EP300 EPB41 EPB41L2 EPB41L3 EPHA3 EPHA7 EPN1 EPPK1 EPRS1 EPS15L1 ERBIN ERCC4 ERGIC1 ERLIN2 ERN1 ERO1A ERP29 ESS2 ESYT1 ESYT2 ETFA ETFB ETFDH ETHE1 EWSR1 EXOC1 EXOC7 EXOC8 EXOSC10 EXOSC2 EXOSC3 EXOSC8 EXPH5 EXT1 EXT2 FABP5 FADS1 FAF1 FAM117B FAM13A FAM169A FAM193A FANCB FANCI FARSA FASN FASTKD2 FASTKD3 FASTKD5 FAT4 FBL FBLL1 FBN2 FBRS FBXL18 FBXL19 FBXO11 FBXO21 FBXO3 FDPS FDXR FECH FEN1 FER FH FHIP2A FHOD1 FIG4 FIGNL1 FIP1L1 FKBP10 FKBP4 FKBP5 FKBP8 FLAD1 FLII FLNA FLNB FLYWCH2 FNDC3A FNDC3B FOXC1 FOXK1 FOXO3 FSD1 FTO FTSJ3 FUBP1 FUBP3 FUCA1 FUS FYN G3BP1 G3BP2 G6PD GAA GABPB1 GALK1 GALNS GALNT2 GAMT GAN GANAB GAPDH GAPVD1 GART GATAD2A GATAD2B GATC GATD1 GBA1 GBF1 GCAT GCDH GCFC2 GCN1 GCSH GDI1 GDI2 GET3 GFER GFM1 GFM2 GGA2 GGH GHDC GIGYF2 GINS2 GINS3 GIT1 GIT2 GLCE GLDC GLO1 GLRX3 GLS GLT8D2 GLYR1 GMFB GMPR2 GMPS GNL2 GNL3 GNS GOLGA7 GOLGB1 GOPC GOSR1 GOT1 GOT2 GPATCH2 GPATCH8 GPC3 GPHN GPI GPKOW GPN3 GPR50 GPRC5B GPSM1 GPT2 GPX4 GRB2 GRHPR GRSF1 GRWD1 GSPT1 GSR GSS GSTCD GSTK1 GSTO1 GSTP1 GTF2E1 GTF2I GTF3C1 GTF3C2 GTF3C3 GTF3C4 GTPBP1 GTPBP4 GTPBP6 GTSE1 GUK1 GULP1 H1-10 H2BC26 HACD3 HACE1 HACL1 HACL2 HADH HADHA HAGH HBS1L HCCS HCFC1 HDAC1 HDAC2 HDAC3 HDAC4 HDAC6 HDGF HDHD2 HDHD5 HDLBP HEATR1 HEATR6 HEBP1 HECTD1 HECW2 HELLS HELZ HERC2 HEXA HGS HIBADH HIGD2A HIKESHI HIRA HLTF HM13 HMBS HMGCS1 HMOX2 HNRNPA1 HNRNPA2B1 HNRNPA3 HNRNPAB HNRNPC HNRNPD HNRNPDL HNRNPF HNRNPH1 HNRNPH2 HNRNPH3 HNRNPL HNRNPM HNRNPR HNRNPU HNRNPUL2 HP1BP3 HPF1 HPS3 HPS6 HSD17B10 HSD17B12 HSD17B4 HSDL2 HSF1 HSP90AA1 HSP90AB1 HSP90B1 HSPA2 HSPA4 HSPA4L HSPA5 HSPA8 HSPA9 HSPB1 HSPBP1 HSPD1 HSPH1 HTT HUWE1 HYI HYOU1 IARS1 IARS2 IBTK ICA1L ICE2 ID4 IDE IDH3A IDH3B IDH3G IFITM1 IFITM3 IFRD1 IGBP1 IGF1R IGF2BP3 IK IKBKB IL6ST ILF2 ILF3 ILK IMMT IMPDH1 INCENP INF2 INO80E INPP4A INPP4B INPP5A INPPL1 INTS1 INTS11 INTS13 INTS14 INTS2 INTS8 INTS9 IPMK IPO11 IPO4 IPO5 IPO7 IPO8 IPO9 IQGAP1 IRAK1 IREB2 IRF2BP1 IRF2BP2 IRF3 IRGQ IRS2 ISOC1 ISOC2 IST1 ISYNA1 ITGA2 ITGA6 ITGAV ITGB1 ITGB3BP ITPR1 ITPR3 ITPRID2 JMJD6 JPH1 JPT1 JUN JUND JUP KANSL3 KARS1 KAT2A KATNA1 KCTD18 KCTD3 KCTD9 KDM1A KDM3B KDM4A KDM5A KDM5C KDM6B KEAP1 KHDC4 KHDRBS1 KHDRBS3 KHSRP KIAA0930 KIAA1191 KIAA1217 KIAA1671 KIF11 KIF14 KIF20A KIF22 KIF23 KIF2A KIF2C KIF5B KIFBP KIR2DL1 KLF3 KLHL21 KLHL7 KMT2A KMT2D KPNA2 KPNB1 LAGE3 LAMA3 LAP3 LAPTM4A LARP1 LARP4 LARP4B LARP6 LARP7 LARS1 LARS2 LAS1L LASP1 LBR LCMT1 LCP1 LDB1 LDHA LDHB LEMD2 LEMD3 LENG8 LETM1 LGALS3BP LIG1 LIG3 LIMA1 LIN7C LIN9 LLGL1 LLPH LMAN1 LMAN2 LMF2 LMNA LMNB1 LMNB2 LMO7 LONP1 LONP2 LPCAT2 LPP LRBA LRPAP1 LRPPRC LRRC40 LRRC41 LRRC42 LRRC59 LRRC8C LRRC8D LRRC8E LRRFIP1 LRSAM1 LSM14A LSM14B LSM2 LSM3 LSM4 LTA4H LUC7L2 LUC7L3 LYN LYPLA2 M6PR MACF1 MACIR MAD2L2 MAEA MAML1 MAN2A1 MANEA MAP1A MAP1B MAP2K3 MAP2K4 MAP2K6 MAP3K4 MAP4 MAP4K4 MAP7D1 MAP7D2 MAPK1 MAPK3 MAPKAP1 MARCKS MARCKSL1 MARK2 MARK3 MASTL MATK MAZ MBD1 MBNL1 MBOAT7 MCAM MCAT MCCC1 MCCC2 MCM2 MCM3 MCM4 MCM6 MCM7 MCMBP MCTS1 MDC1 MDH1 MDH2 MDN1 ME1 ME2 MEAK7 MECR MED1 MED14 MED15 MED16 MED17 MED23 MED24 MED7 MEF2C MEGF8 MEMO1 MEPCE MESD METTL13 METTL14 METTL15 METTL3 MGA MGST3 MIA2 MIA3 MICALL2 MICOS13 MICU2 MIER1 MIF MINDY2 MISO1 MKI67 MKLN1 MLEC MLF2 MMAB MNAT1 MOGS MON1B MON2 MORF4L1 MORF4L2 MOV10 MPC1 MPDZ MPG MPHOSPH10 MPI MPP1 MPRIP MPST MRM3 MRPL1 MRPL10 MRPL12 MRPL23 MRPL24 MRPL28 MRPL3 MRPL37 MRPL38 MRPL39 MRPL4 MRPL44 MRPL46 MRPS16 MRPS18A MRPS18B MRPS2 MRPS22 MRPS35 MRPS5 MRPS9 MRTFB MRTO4 MSH2 MSH6 MSI1 MSN MSTO1 MT-CO1 MT-CO2 MTA1 MTA3 MTAP MTCH1 MTCH2 MTHFD1 MTHFD1L MTHFD2 MTMR1 MTMR14 MTOR MTPN MTR MTREX MTSS2 MTX1 MTX2 MYADM MYBBP1A MYCBP MYCBP2 MYEF2 MYG1 MYH10 MYH9 MYL6 MYL6B MYO5A MYO9B N4BP1 NAA10 NAA15 NACA NAE1 NAF1 NANP NANS NAP1L1 NAP1L4 NAPG NARS1 NARS2 NASP NAT10 NAXE NCAM1 NCAPD2 NCAPD3 NCAPG NCAPH NCAPH2 NCBP1 NCBP3 NCKAP1 NCOA1 NCOA5 NCOA6 NCOR2 NCSTN NDC1 NDRG1 NDRG3 NDUFA3 NDUFA8 NDUFA9 NDUFAF1 NDUFB11 NDUFB5 NDUFB6 NDUFB7 NDUFB8 NDUFB9 NDUFS1 NDUFS2 NDUFS3 NDUFS4 NDUFS8 NDUFV2 NEDD1 NEDD4L NEFL NEK7 NENF NF1 NFATC4 NFKB2 NFS1 NFYA NHERF1 NHLRC2 NHP2 NHSL1 NIBAN2 NIF3L1 NIP7 NIPBL NIPSNAP1 NIPSNAP2 NKRF NLE1 NLN NLRP11 NME1 NME2 NME6 NMT1 NMT2 NNT NOA1 NOC4L NOCT NOL10 NOL6 NOL8 NONO NOP10 NOP2 NOP56 NOP58 NOPCHAP1 NPC1 NPEPPS NPLOC4 NPM1 NPM3 NR2C2AP NRDC NRIP1 NSD2 NSDHL NSF NSMCE3 NSUN2 NSUN5 NSUN6 NT5C2 NT5C3A NT5DC2 NT5DC3 NUB1 NUBP1 NUBP2 NUCKS1 NUCLEOLIN NUDC NUDCD1 NUDT16L1 NUDT19 NUMA1 NUP153 NUP155 NUP160 NUP188 NUP205 NUP214 NUP35 NUP50 NUP54 NUP62 NUP88 NUP93 NUP98 NVL NXF1 OAT OCLN OGA OGT ORC2 ORC6 OSBP OSBPL10 OTUB1 OTUD5 OTUD6B OXSR1 P3H1 P3H3 P3H4 P4HA1 P4HB PA2G4 PABPC1 PABPC4 PACS1 PACS2 PAG1 PAICS PAIP1 PAK4 PALM PALM2AKAP2 PANK4 PAPOLA PAPOLG PAPSS1 PAPSS2 PARD3 PARG PARK7 PARP1 PATL1 PBK PBRM1 PBX2 PC PCBP1 PCBP2 PCDH17 PCGF1 PCM1 PCMT1 PCNA PCNT PCYOX1 PDCD11 PDCD2L PDCL3 PDE4DIP PDHB PDHX PDIA3 PDIA4 PDIA6 PDIK1L PDK2 PDLIM1 PDLIM5 PDPR PDS5A PDXDC1 PDXK PDZD11 PEBP1 PEG10 PELO PELP1 PEPD PET100 PEX3 PEX5 PEX6 PFAS PFDN5 PFKL PFKM PGAM1 PGD PGK1 PGM3 PGP PGRMC1 PHACTR4 PHB1 PHB2 PHC2 PHF23 PHF3 PHGDH PHKA1 PHLDA2 PHPT1 PHRF1 PI4K2A PIAS4 PIK3C2A PIK3C3 PIN1 PIN4 PITHD1 PITPNB PITRM1 PJA2 PKM PKNOX1 PKP2 PLAA PLCB3 PLCG1 PLEC PLEKHA7 PLEKHG2 PLIN3 PLOD1 PLOD3 PLPBP PLPP6 PLRG1 PLS1 PLS3 PM20D2 PMPCA PMVK PNKP PNN PNPO PNPT1 PODXL POFUT1 POGZ POLA1 POLB POLD1 POLD2 POLD3 POLDIP3 POLG POLR1A POLR1B POLR1E POLR1G POLR1H POLR2A POLR2B POLR2F POLR2G POLR2H POLR3A POLR3B POLR3D POLR3E POLRMT POMGNT2 POMT2 POR POU2F1 POU3F2 PPA1 PPA2 PPAN PPIA PPIAL4A PPIB PPIE PPIF PPIL2 PPIL3 PPIL4 PPIP5K2 PPM1G PPME1 PPP1R12C PPP1R14B PPP1R8 PPP1R9B PPP2R1A PPP2R2A PPP2R2D PPP2R5A PPP2R5D PPP3CA PPP4R1 PPP4R2 PPP6R1 PPP6R2 PPP6R3 PPT1 PQBP1 PRAF2 PRC1 PRCP PRDX1 PRDX3 PRDX4 PRDX6 PREP PRKAR1A PRKCI PRKCSH PRKCZ PRKDC PRMT1 PRMT2IP PRMT5 PRP4K PRPF19 PRPF3 PRPF31 PRPF38B PRPF6 PRPF8 PRPS2 PRPSAP1 PRPSAP2 PRRC1 PRRC2A PRRC2B PRRC2C PSAT1 PSMA1 PSMA3 PSMA4 PSMA5 PSMB1 PSMB2 PSMB4 PSMB6 PSMC2 PSMC3 PSMC5 PSMC6 PSMD1 PSMD10 PSMD14 PSMD2 PSMD3 PSMD4 PSMD5 PSMD9 PSME3 PSMF1 PSPC1 PTBP1 PTCD3 PTEN PTGES2 PTGES3 PTGR1 PTGR3 PTK2 PTK7 PTPA PTPN1 PTPN11 PTPN13 PTPN14 PTPN23 PTPRD PTPRF PUDP PUF60 PUM1 PUM3 PXN PYCR1 PYCR2 PYGB PYGL QRSL1 QSER1 QSOX2 QTRT1 R3HCC1L RAB11FIP1 RAB11FIP5 RAB14 RAB1B RABEPK RABGEF1 RABIF RAC1 RAC3 RACGAP1 RACK1 RAD21 RAD23A RAD51 RAE1 RAN RANBP1 RANBP10 RANBP2 RANBP6 RANBP9 RANGAP1 RAP1B RAP1GDS1 RAP2B RAP2C RARS1 RASA1 RASAL2 RASSF7 RAVER1 RAVER2 RB1CC1 RBBP4 RBBP7 RBBP8 RBM17 RBM25 RBM3 RBM33 RBM39 RBM4 RBM42 RBM6 RCC2 REL REPS2 RERE REXO4 RFC1 RFC2 RFC5 RFTN1 RIC1 RIC8A RICTOR RIF1 RIMOC1 RIPK2 RLIG1 RMDN3 RMI2 RNASEH2C RNF113A RNF123 RNF213 RNF25 RNH1 RNPS1 RO60 ROCK2 ROMO1 RPA1 RPA2 RPA3 RPAP1 RPE RPL10 RPL11 RPL12 RPL13 RPL17 RPL19 RPL22 RPL23 RPL27 RPL27A RPL3 RPL4 RPL5 RPL7L1 RPL8 RPL9 RPLP0 RPLP1 RPN2 RPP25L RPRD1A RPS11 RPS12 RPS14 RPS15 RPS15A RPS17 RPS18 RPS19 RPS2 RPS23 RPS27A RPS3 RPS4X RPS5 RPS8 RPSA RPTOR RRAS2 RRBP1 RREB1 RRM1 RRP12 RRP1B RRS1 RSBN1 RSRC2 RSU1 RTCB RTKN RTL6 RTN4 RTRAF RUNDC1 RUVBL1 RUVBL2 RWDD4 RXRA S100A10 SACK1H SAE1 SAMD4B SAMM50 SAP18 SAR1A SARNP SARS2 SART1 SATB1 SATB2 SBF1 SBNO1 SCAF1 SCAF4 SCARB2 SCFD1 SCLY SCMH1 SCML2 SCNM1 SCO1 SCP2 SCRIB SCRN1 SDAD1 SDF2L1 SDHA SDHB SDK1 SDSL SEC16A SEC22B SEC23A SEC23B SEC23IP SEC24C SEC31A SEC61A1 SEH1L SEL1L SENP3 SENP8 SEPHS1 SERPINB9 SERPINH1 SET SETMAR SF1 SF3A1 SF3A2 SF3A3 SF3B1 SF3B2 SF3B3 SF3B4 SF3B5 SFPQ SFSWAP SFXN1 SH3BP1 SHCBP1 SHKBP1 SHMT1 SHMT2 SHOC2 SIN3A SIPA1L2 SKIC2 SKIC8 SLAIN1 SLC11A2 SLC25A1 SLC25A12 SLC25A13 SLC25A15 SLC25A16 SLC25A22 SLC25A24 SLC25A3 SLC25A33 SLC27A2 SLC31A1 SLC35A3 SLC38A10 SLC5A3 SLFN11 SLK SLU7 SMAP2 SMARCA4 SMARCA5 SMARCAD1 SMARCC1 SMARCC2 SMARCD1 SMARCE1 SMC1A SMC2 SMC3 SMC4 SMCHD1 SMG1 SMG5 SMG8 SMNDC1 SMPD4 SMTN SMU1 SNAPC4 SND1 SNIP1 SNRNP200 SNRNP70 SNRPA SNRPB2 SNRPD1 SNRPD2 SNRPF SNW1 SNX1 SNX17 SNX25 SNX27 SNX9 SOAT1 SORD SORT1 SOS1 SPAG9 SPATS2L SPEN SPINDOC SPTAN1 SPTBN1 SPTLC2 SPTY2D1 SQLE SRA1 SRC SRCIN1 SREK1 SRI SRM SRP54 SRP72 SRPK1 SRPK2 SRPRA SRRD SRRM2 SRRT SRSF1 SRSF11 SRSF3 SSB SSH2 SSRP1 ST13 ST3GAL4 STAG1 STAG2 STAM STAM2 STARD7 STAT3 STAU1 STIP1 STK10 STK11IP STK17B STK26 STK3 STK38L STK4 STOML2 STRAP STRBP STRIP1 STRN STS STT3A STUB1 STXBP1 STXBP2 STXBP4 SUB1 SUCLA2 SUCLG1 SUDS3 SUGP2 SULT1A1 SUPT16H SUPT5H SUPT6H SUZ12 SVIL SYK SYMPK SYNCRIP SYNE2 SYNJ2 SYNRG SYPL1 TAB1 TAB3 TACC3 TAF1 TAF6 TAF7 TAF9B TAGLN2 TAOK2 TAP1 TAP2 TARDBP TARS1 TARS3 TBC1D10B TBC1D22A TBC1D4 TBC1D5 TBCD TBCE TBCEL TBL1XR1 TBL3 TCAF1 TCEA1 TCF20 TCOF1 TCP1 TCP11L1 TDRD7 TENT4B TERF1 TES TEX2 TEX264 TFAM TFB2M TFCP2 TFIP11 TFRC TGFBRAP1 THOC1 THOC5 THRAP3 THUMPD1 TIMCC TIMM10 TIPRL TJP1 TK1 TKFC TKT TLE3 TLK1 TLN1 TM9SF2 TM9SF3 TMED4 TMEM109 TMEM14C TMEM165 TMEM209 TMEM263 TMEM268 TMEM43 TMEM87A TMPO TMPPE TMSB4X TNIK TNPO1 TNPO2 TNPO3 TNRC6B TNS3 TOM1 TOM1L2 TOMM34 TOMM40 TOMM70 TONSL TOP2A TOP2B TOP3A TOP3B TOPORS TOR1AIP1 TOR2A TP53BP1 TP53BP2 TPI1 TPP2 TPR TPT1 TRA2A TRAF7 TRAP1 TRAPPC11 TRAPPC12 TRIM24 TRIM27 TRIM28 TRIM33 TRIM4 TRIM41 TRIR TRMO TRMT1 TRMT10C TRMT1L TRMT6 TRPT1 TRRAP TSC2 TSEN54 TSFM TSLIG3B TSNAX TSPYL1 TSPYL2 TSR1 TST TTC1 TTC19 TTC28 TTC33 TTC38 TTK TTLL12 TUBA1C TUBB TUBB2A TUBB3 TUBB4A TUBB6 TUBB8 TUBG1 TUBGCP6 TUFM TULP4 TXLNA TXLNG TXNDC12 TXNDC5 TXNL1 TXNRD2 TYMS TYSND1 U2AF1 U2AF2 U2SURP UAP1 UBA1 UBA2 UBA6 UBAP2 UBAP2L UBASH3B UBE2C UBE2K UBE2L3 UBE2N UBE2O UBE4A UBFD1 UBL3 UBL4A UBLCP1 UBP1 UBQLN1 UBQLN2 UBQLN4 UBR2 UBR4 UBR5 UBR7 UBXN1 UCHL1 UFC1 UGGT1 UGGT2 UGP2 UGT8 UHRF1 ULK3 UMPS UNC45A UPF2 UQCC2 UQCRC1 UQCRC2 URB1 URGCP UROD USE1 USO1 USP13 USP14 USP15 USP24 USP39 USP42 USP47 USP5 USP7 USP9X UTP18 UTP20 UTP25 UTP4 VAC14 VAMP7 VAPA VARS1 VARS2 VASP VAT1 VBP1 VCL VCP VCPIP1 VDAC2 VGLL4 VIRMA VPS13C VPS26A VPS28 VPS33A VPS35 VPS39 VPS45 VPS53 VRK3 VWA8 WARS1 WARS2 WASHC3 WASL WBP11 WBP2 WDHD1 WDR12 WDR18 WDR24 WDR26 WDR3 WDR33 WDR36 WDR44 WDR46 WDR48 WDR77 WDR81 WIPI2 WNK1 WRNIP1 WWC1 XAB2 XPC XPNPEP1 XPO1 XPO5 XRCC5 XRCC6 XRN2 YAP1 YARS1 YBX1 YBX3 YES1 YIF1B YKT6 YTHDC2 YTHDF2 YWHAG YWHAH ZBED4 ZC3H14 ZC3H3 ZC3H7A ZC3HAV1 ZC3HC1 ZCCHC8 ZEB2 ZFAND5 ZFPM2 ZFR ZFYVE16 ZHX1 ZIC5 ZMPSTE24 ZMYM2 ZMYND11 ZMYND8 ZNF148 ZNF189 ZNF205 ZNF207 ZNF250 ZNF281 ZNF296 ZNF318 ZNF324B ZNF326 ZNF346 ZNF384 ZNF444 ZNF512 ZNF579 ZNF581 ZNF598 ZNF609 ZNF638 ZNF668 ZNF70 ZNF787 ZNF8 ZNHIT2 ZNRD2 ZPR1 ZSCAN18 ZW10 ZYG11B ZZEF1

Column: elife-108128-supp2.xlsx-RCC4-Gene_names; elife-108128-supp2.xlsx-RCC4-Gene_names
Genes (1342): AAK1 AAR2 AARS1 ABCB1 ABCC4 ABCF1 ABCF2 ABHD14B ABL1 ABTB3 ACAA1 ACACA ACADM ACAT1 ACAT2 ACIN1 ACLY ACO1 ACO2 ACOT6 ACOT7 ACSL3 ACSL4 ACTBL2 ACTG2 ACTL6A ACTN1 ACTN4 ACTR10 ACTR1A ACTR2 ACTR3 ADAR ADD3 ADH5 ADK ADSS2 AFDN AFF1 AGFG1 AGK AGPS AHCY AHNAK AHNAK2 AIFM1 AIMP1 AK2 AKAP11 AKAP12 AKR1A1 AKR1B1 AKT1S1 ALCAM ALDH16A1 ALDH18A1 ALDH1A1 ALDH1B1 ALDH7A1 ALDOA ALDOC ALG9 ALKBH5 AMBRA1 AMPH ANKFY1 ANKRD17 ANO10 ANXA2 AP1M1 AP2A1 AP2B1 AP3B1 AP3D1 AP3M1 APEX1 APOL2 APPL1 APRT AQR ARCN1 ARFGAP1 ARFIP1 ARHGAP1 ARHGAP29 ARHGAP5 ARHGEF1 ARHGEF10 ARHGEF2 ARHGEF7 ARID1A ARID2 ARL6IP5 ARMCX3 ARNT ARPC1B ARPC2 ARPC3 ARPC5 ARPP19 ARSB ASB9 ASH1L ASNS ASPH ASS1 ATAD2 ATG13 ATIC ATOX1 ATP1A1 ATP1B3 ATP5F1A ATP5MF ATP5PD ATP6AP1 ATP6V0C ATP6V1A ATXN10 ATXN2L BABAM1 BAG3 BAG6 BANF1 BAX BAZ1A BCAP31 BCAR1 BCAS3 BCL10 BCL11B BCL2L13 BID BIN1 BIRC6 BLVRA BLVRB BMP2K BMS1 BNIP3 BOP1 BORCS6 BORCS8 BPHL BPNT2 BRD4 BRIX1 C1QBP C1QL1 C2CD2 C9orf78 CAD CADM1 CALD1 CALR CALU CAND1 CANX CAP1 CAPG CAPN2 CAPRIN1 CAPS CAPZB CARM1 CASC3 CASP3 CAST CASZ1 CBR3 CBX3 CBX5 CC2D1B CCAR1 CCAR2 CCDC47 CCDC6 CCDC82 CCNK CCT2 CCT3 CCT4 CCT5 CCT7 CD276 CD2BP2 CD44 CDC40 CDC5L CDC73 CDCP1 CDH2 CDK1 CDK2 CDK5 CDK5RAP3 CDK6 CDK8 CDV3 CELF1 CEP170 CERT1 CHAF1B CHD4 CHM CHORDC1 CHST3 CLASP1 CLASP2 CLIC1 CLIC4 CLPTM1 CLTC CLTCL1 CLUH CNDP2 CNIH1 CNIH4 CNN1 CNN2 CNN3 CNOT1 CNP CNPY3 COBLL1 COG1 COL12A1 COL18A1 COL1A1 COL2A1 COL4A1 COL4A2 COL5A1 COL6A1 COL6A2 COL7A1 COLGALT1 COMT COMTD1 COPA COPE COPG1 COPS6 CORO1B CORO1C COX4I1 CPNE1 CPNE2 CPSF1 CPSF2 CPSF3 CPT2 CREB1 CRKL CRTAP CRYBG3 CRYZ CS CSDE1 CSE1L CSNK1D CSNK2B CSRP1 CSTB CSTF2 CTCF CTHRC1 CTNNA1 CTNNB1 CTNND1 CTPS1 CTSA CTSD CTTN CUL2 CUL4B CUTA CYB5R3 CYB5R4 CYC1 CYP1B1 CYP20A1 DAP DAXX DAZAP1 DBI DBN1 DBNL DCAF13 DCTN1 DCTN4 DCTPP1 DDB1 DDX1 DDX17 DDX39A DDX41 DDX42 DDX5 DDX56 DDX6 DDX60L DEK DENND1A DENND4B DERA DGLUCY DHCR24 DHX9 DIAPH1 DIDO1 DKC1 DLAT DLD DNAJA1 DNAJB11 DNAJC10 DNM1L DNM2 DNMT1 DNTTIP2 DPYSL2 DPYSL3 DSCC1 DSG2 DST DSTN DTD1 DTX3L DUSP7 DUT DYNC1H1 DYNC1I2 DYNC1LI2 DYSF EBP ECH1 EDC4 EEF1A1 EEF1A2 EEF1B2 EEF1D EEF1G EEF2 EFTUD2 EGFR EHD1 EHD2 EHD4 EIF2A EIF2B1 EIF2B5 EIF2S2 EIF3A EIF3B EIF3D EIF3G EIF3I EIF4A1 EIF4B EIF4EBP1 EIF4G1 EIF4G2 EIF5B ELAVL1 ELOVL5 EML4 ENAH ENO1 ENO3 ENPP4 EPAS1 EPHX1 EPRS1 EPS15L1 EPS8L2 ERAP1 ERBIN ERCC6 ERGIC1 ERLIN2 ERO1A ERP29 ERP44 ESF1 ESYT1 ESYT2 ETHE1 EWSR1 EXOC1 EXOSC3 F11R F3 FAF1 FAM120A FAM120B FAM120C FAM89B FARP1 FARSA FAS FASN FASTKD4 FASTKD5 FAT1 FBL FBXL19 FBXO7 FDXR FEN1 FERMT2 FH FHOD1 FKBP10 FKBP4 FKBP9 FLII FLNA FLNB FLNC FMNL2 FN1 FRYL FSCN1 FTO FTSJ3 FUBP1 FUBP3 FUS FXR1 G6PD GAA GAB3 GALNT10 GALNT2 GALNT7 GANAB GAPDH GART GATAD2B GBE1 GCDH GCN1 GDI1 GDI2 GFM1 GFUS GLB1 GLDC GLIPR1 GLOD4 GLS GLYR1 GMFB GMFG GNB2 GNE GNL3 GNS GOLGA5 GOLGB1 GOLM2 GOPC GOT2 GPD2 GPI GPRC5A GPRIN1 GPT2 GPX1 GPX8 GRWD1 GSDME GSR GSTK1 GSTP1 GTF3C4 GULP1 H1-10 H6PD HABP4 HACL2 HADHA HAGH HARS1 HCCS HCFC1 HDAC1 HDAC2 HDAC4 HDGF HDHD5 HDLBP HEATR1 HEBP1 HECTD1 HIBADH HK1 HLA-A HMBS HMOX1 HMOX2 HNRNPA1 HNRNPA2B1 HNRNPA3 HNRNPAB HNRNPD HNRNPDL HNRNPH2 HNRNPH3 HNRNPL HNRNPM HNRNPR HNRNPU HNRNPUL2 HOMER3 HP1BP3 HPCAL1 HPRT1 HSD17B10 HSD17B4 HSF1 HSP90AA1 HSP90AB1 HSP90B1 HSPA2 HSPA4 HSPA5 HSPA8 HSPA9 HSPB1 HSPB8 HSPD1 HSPH1 HUWE1 HYOU1 IAH1 IARS1 IARS2 ICA1L ICAM1 IFITM3 IGF1R IGFBP7 IK IL17RA IL6ST ILF3 ILK IMMT IMPA1 INPP4B INPPL1 INTS10 INTS13 IPMK IPO5 IPO7 IPO9 IQGAP1 IRAK1 IREB2 IRS2 ISOC2 IST1 ITGA3 ITGA5 ITGAV ITGB1 ITGB3 JCAD JMJD6 JUP KANK2 KARS1 KATNAL1 KATNB1 KCMF1 KDM1A KEAP1 KHDRBS1 KHSRP KIAA1671 KIF20B KIF23 KIRREL1 KPNB1 KRAS L1CAM LACTB LAMB1 LAMC1 LAP3 LAPTM4A LARP1 LARP4B LARS1 LAS1L LASP1 LCP1 LDHA LDHB LETM1 LGALS1 LIMA1 LLGL1 LMAN1 LMAN2 LMCD1 LMF2 LMNA LMNB1 LMNB2 LMO7 LNPEP LOXL2 LPP LRP1 LRPAP1 LRPPRC LRRC40 LRRC8D LRRFIP1 LSM14B LSM2 LTA4H LYPLA2 MACF1 MACROH2A1 MAN1B1 MAP1B MAP2K3 MAP2K4 MAP3K4 MAP4 MAP7D1 MAPK1 MAPK12 MAPK3 MAPKAPK2 MARCKS MASTL MATR3 MAVS MBNL3 MBOAT7 MCCC1 MCCC2 MCFD2 MCM2 MCM3 MCM3AP MCM4 MCM5 MCM7 MCOLN1 MCTS1 MDC1 MDH2 ME2 MEAK7 MED1 MED7 MEF2D MEPCE MET METAP1 METTL1 METTL13 MFN2 MGST3 MICAL1 MICAL3 MICU2 MIF MITF MKI67 MLEC MLLT6 MMP14 MNAT1 MOGS MON1B MPG MPHOSPH10 MPI MPRIP MPST MRM1 MRPL12 MRPL44 MRPS18B MRPS35 MRTFB MRTO4 MSH6 MSN MT-CO1 MT-CO2 MT-ND1 MT1E MT1X MT2A MTAP MTCH2 MTCL1 MTHFD1 MTMR1 MTNAP1 MTOR MTPN MTREX MTX2 MVB12A MVP MYADM MYBBP1A MYH10 MYH9 MYL6 MYL9 MYLK MYO1C MYO6 MYO9B MYOF NAA10 NAA15 NAGK NANP NANS NAP1L1 NARS1 NCAPH NCKAP1 NCOA5 NCSTN NDRG1 NDUFAF6 NDUFB11 NDUFS1 NEDD1 NEDD4L NEK6 NEK9 NENF NEU1 NFYA NHEJ1 NHP2 NHSL3 NIBAN2 NID1 NIPBL NIT2 NKRF NLE1 NME1 NME7 NMRAL1 NNMT NNT NOL6 NONO NOP10 NOP2 NOP56 NOP58 NPC1 NPEPPS NPM1 NPM3 NPTN NRDC NRIP1 NSDHL NUB1 NUDC NUDT19 NUDT2 NUMB NUP153 NUP155 NUP210 NUP214 NUP50 NUP62 NUP88 NVL OAT OGA OGDH OGFOD1 OGFOD2 OGT ORC4 OSBPL10 OTUB1 OTULIN P3H1 P3H2 P4HA1 P4HA2 P4HB PA2G4 PABPC1 PACS1 PACSIN2 PAFAH1B1 PAFAH1B2 PAFAH1B3 PAG1 PAICS PAK1 PALLD PALM2AKAP2 PALS1 PAPLN PAPOLA PAPOLG PAPSS2 PARD3 PARK7 PARP1 PARP16 PARVA PBXIP1 PCBP1 PCBP2 PCM1 PCMT1 PCNA PCSK1N PCYOX1 PDCD10 PDCD11 PDCD6 PDCD6IP PDE12 PDHB PDHX PDIA3 PDIA4 PDIA6 PDLIM1 PDLIM5 PDLIM7 PDP1 PDPR PDS5A PDXK PEBP1 PEG10 PELO PELP1 PEPD PES1 PFAS PFDN5 PFKM PFKP PFN1 PGAM1 PGAM5 PGAP4 PGD PGK1 PGM3 PGP PHACTR4 PHB1 PHB2 PHF23 PHF3 PHIP PHLDA2 PHLDB2 PICALM PIGK PIK3C3 PIN4 PITPNB PITRM1 PKM PLBD2 PLCB3 PLCG1 PLEC PLEKHA2 PLEKHA5 PLEKHA7 PLEKHG4 PLIN3 PLOD2 PLPP6 PLS3 PLXNB2 PM20D2 PNPLA6 PNPO POFUT1 POGLUT2 POGLUT3 POLD3 POLR1A POLR1G POLR2B POR POTEF POU2F1 PPA1 PPFIBP1 PPIA PPIL1 PPM1G PPME1 PPP1CA PPP1CB PPP1R12C PPP1R13L PPP1R7 PPP2R1A PPP2R3A PPP5C PPP6R3 PRAF2 PRDX1 PRDX3 PRDX4 PRDX6 PRKAR1A PRKCI PRKCSH PRKDC PRMT1 PRP4K PRPF18 PRPF8 PRPS1 PRPS2 PRRC2A PRRC2C PSAT1 PSMA1 PSMA2 PSMA5 PSMB5 PSMC2 PSMC3 PSMC5 PSMD1 PSMD10 PSMD14 PSMD3 PSMD6 PSME1 PSME2 PSPC1 PTBP1 PTGES2 PTPA PTPN1 PTPN13 PTPN14 PTPN23 PTPRD PWP2 PWWP2A PXN PYCR2 PYGB PYGL QDPR QKI QPCTL RAB11FIP1 RAB11FIP5 RAB3B RAC1 RACGAP1 RACK1 RAD23A RAD23B RAE1 RALY RAN RANBP1 RANBP10 RANBP2 RANGAP1 RAP1B RAP2B RAP2C RASA1 RB1 RBBP4 RBBP9 RBM15 RBM17 RBM25 RBM3 RBM39 RBM4 RBMS3 RCN1 RECQL5 RELCH REPIN1 RETREG2 RHBDD1 RIC8A RLF RNF114 RNF167 RNF169 RNLS RNPS1 ROCK1 ROCK2 ROR2 RPA2 RPF2 RPL10 RPL11 RPL12 RPL13 RPL17 RPL27 RPL27A RPL4 RPL5 RPL8 RPL9 RPLP0 RPLP1 RPN2 RPP25L RPRD2 RPS12 RPS14 RPS15 RPS17 RPS18 RPS2 RPS23 RPS27 RPS27A RPS3 RPS4X RPS8 RPSA RPUSD1 RRAGC RRAS2 RRBP1 RRM1 RRP1 RRP12 RRS1 RSRC1 RSRC2 RSU1 RTCB RTN4 RUNX2 RUVBL1 RWDD4 S100A10 S100A6 SAE1 SAMD1 SAMM50 SAR1A SARNP SCAF1 SCAF4 SCAMP1 SCAPER SCARB2 SCFD1 SCO1 SDAD1 SDC2 SDCBP SDHA SDHB SEC23A SEC23B SEC23IP SEC24D SEC31A SEC63 SEH1L SEMA7A SENP3 SEPHS1 SERPINB1 SERPINB6 SERPINH1 SET SETDB1 SF3A2 SF3A3 SF3B1 SF3B2 SF3B4 SFPQ SH3RF1 SHC1 SHKBP1 SHMT2 SKP1 SLC25A1 SLC25A24 SLC38A10 SLC3A2 SLK SMARCA4 SMARCE1 SMC3 SMC4 SMG8 SMG9 SMNDC1 SMS SMTN SNAP29 SNRPA SNRPB2 SNRPF SNW1 SNX19 SNX9 SOD2 SON SORD SPAG9 SPATS2L SPINDOC SPTBN1 SPTBN2 SQOR SQSTM1 SRA1 SREK1 SRGAP1 SRGAP2 SRP72 SRP9 SRPK1 SRRM2 SRRT SRSF11 SRSF7 STAT1 STAT2 STAU1 STIL STIP1 STK26 STK38 STMN1 STOML2 STRADA STT3B STUB1 STX12 STX3 STXBP2 SUB1 SUDS3 SUGP2 SULT1C4 SUN2 SUPT5H SUPT7L SVIL SYNCRIP SYNE2 SYNJ2 SYNM TAF9B TAGLN TAGLN2 TBC1D10B TCAF1 TCF20 TCOF1 TECPR2 TES TEX264 TFRC TGM2 TGOLN2 THBS1 THOC3 THRAP3 TIPRL TJP1 TK1 TKT TLN1 TLN2 TM9SF2 TM9SF3 TM9SF4 TMEM109 TMEM115 TMEM237 TMEM263 TMEM43 TMEM87A TMPO TMSB10 TMSB4X TMX3 TNPO1 TNPO2 TNS1 TNS3 TOLLIP TOM1 TOM1L2 TOMM34 TOMM40 TOMM70 TOP2A TOP3B TOR1AIP1 TP53BP1 TP53BP2 TPI1 TPP1 TPP2 TPT1 TRA2A TRA2B TRAF3IP2 TRAP1 TRIM28 TRIO TRIP10 TRRAP TSFM TSLIG3B TSPO TSR1 TST TUBA1C TUBA4A TUBA8 TUBB3 TUBB6 TUBB8 TUBG1 TUFM TXLNA TXN TXNDC5 TXNIP TXNL1 U2AF1 U2AF2 U2SURP UBA1 UBA2 UBAP2L UBASH3B UBE2I UBE2L3 UBE2Z UBQLN1 UBQLN2 UBQLN4 UBTD1 UGP2 UGT1A9 UHRF1 UMPS UNC45A UPF1 URGCP UROD USE1 USO1 USP14 USP24 USP28 USP42 USP5 USP9X UTP4 VAMP7 VARS1 VARS2 VASP VAT1 VCL VCP VCPKMT VDAC2 VIM VIRMA VPS35 WARS2 WBP11 WDR26 WDR3 WDR43 WDR48 WDR74 WDR75 WDR82 WRNIP1 WWTR1 XPO5 XRCC5 XRCC6 XRN2 YAP1 YARS1 YBX1 YBX3 YDJC YIF1B YWHAH YY1 ZC3H14 ZFR ZMYND11 ZNF114 ZNF207 ZNF281 ZNF326 ZNF462 ZNF579 ZNF638 ZNF827 ZNRD2 ZSCAN29 ZYX ZZZ3
